Paper: PMC11684815
Gene lists read by software from the paper's tables and supplementary files (Rummagene). Names were converted to human gene symbols, whatever the organism studied; row order is not kept.

Column: jci-135-178355-s119.xlsx-TargetScan7-Unnamed_0
Genes (21): ACHE, AGO1, ARRDC3, BARX2, BCL6, CRMP1, DYRK2, FGF9, FRMPD3, HIPK3, LRFN1, NEUROG2, NIPBL, NOL7, NOP9, NRG2, QTMAN, RIMKLB, SORCS1, SPRY1, THNSL2

Column: jci-135-178355-s121.xlsx-Fig_2G-Unnamed_0
Genes (15): BMP6, CDH5, CEACAM1, DAB2, ECM1, EMC10, HEY1, HMOX1, JAG1, MEIOC, NOS3, TGFB2, TGFB3, TGFBR2, VEGFB

Column: jci-135-178355-s121.xlsx-Fig_4B-Unnamed_0
Genes (8): ACHE, BCL6, CAVIN1, DAB2, FGF9, HIPK3, NIPBL, SMAD7
